Paper: PMC12293978
Source: Rummagene, which extracts columns of genes from supplementary tables. Genes are given as human symbols even where the study used another organism, and not in the table's order.

Column: cancers-17-02348.nxml-Table_2-Gene_Symbol
Genes (27): ANLN, ARL2, CCND3, CDC25A, CDC27, CDC6, CDCA2, CDCA4, CDK1, CEP55, CHEK1, CLSPN, E2F7, FSD1, GINS1, KIF23, MAD2L1, OIP5, POLD4, RMI1, RPS6KA3, SMC1A, TACC1, TIMELESS, TLK1, UBE2I, VPS4A

Column: cancers-17-02348.nxml-Table_3-Gene_Symbol
Genes (38): ANLN, ARHGEF39, ASF1B, CCNA2, CDC20, CDCA2, CDCA7L, CDK1, CDKN3, CENPI, CEP55, CKS2, DHFR, DSCC1, DYNC2I2, FAM111B, GINS1, GTSE1, HIRIP3, HMMR, HR, KIF15, KIF20A, KNSTRN, MAD2L1, MKI67, MUC5B, NCAPH, PCLAF, PIMREG, RBL1, RNASEH2A, RPL22L1, SLC16A3, SPC24, SPC25, TK1, TTF2
